Paper: PMC9031617
Source: Rummagene, which extracts columns of genes from supplementary tables. Genes are given as human symbols even where the study used another organism, and not in the table's order.

Column: genes-13-00680.nxml--Unnamed_1
Caption: shared trends among individuals. The top 10 downregulated and upregulated genes are listed in **Table 2**  List of top 10 upregulated and downregulated genes in tumor vs. normal from group analysis. When ordered by lowest and highest log2 fold-change, many of the ENSEMBL gene identifications do not correspond to known gene symbols. When ordered by smallest adjusted p-value (FDR), all ENSEMBL IDs correspond to known symbolsSYMBOLARHGEF1FMO2LOC607979LOC403585NLRP12HOXC10APOBEC3Z1RASAL1LOC111093651PLIN1CHL1CIDECESM1ACKR4SLC25A29KLF15AQP7PLIN4GTSE1HELLSSPAG5RAD54LIQGAP3CITTOP2AMKI67MOGS
Genes (23): ACKR4, AQP7, ARHGEF1, CHL1, CIDEC, CIT, ESM1, FMO2, GTSE1, HELLS, HOXC10, IQGAP3, KLF15, MKI67, MOGS, NLRP12, PLIN1, PLIN4, RAD54L, RASAL1, SLC25A29, SPAG5, TOP2A
